Paper: PMC12170800
Source: Rummagene, which extracts columns of genes from supplementary tables. Genes are given as human symbols even where the study used another organism, and not in the table's order.

Column: 10863_2025_Article_10056.nxml-Table_2-PTGS2; 10863_2025_10056_MOESM1_ESM.docx-1-PTGS2
Genes (72): ABCB1 ABCC1 ABCG2 ACHE ADORA2A ADORA3 AKR1B1 AKR1C1 AKR1C2 AKR1C3 ALOX12 ALOX15 ALOX5 AMPD2 AMPD3 APEX1 AR ARG1 CA1 CA2 CA9 CBR1 CD38 CDK1 CDK6 CREBBP CXCR1 CXCR2 CYP1A1 CYP1A2 DAPK1 EGFR ESR1 ESR2 FLT3 FOLH1 GPR35 GRK6 GSK3B GSR HSP90AA1 HSP90B1 IKBKB KDM4C KIT LCK MAPT MCL1 MET MME MMP1 MMP12 MMP13 MMP2 MMP3 MMP8 MMP9 MPG MPO MYLK NOS2 ODC1 PFKFB3 PIK3CG PIK3R1 PLA2G2A PTPRS SRC TERT TOP1 TOP2A XDH

Column: 10863_2025_Article_10056.nxml-Table_2-CASP3; 10863_2025_10056_MOESM1_ESM.docx-1-CASP3
Genes (72): ACE ACE2 ACP1 AKR1B10 ANPEP AURKA BRAF CASP1 CCR2 CCR5 CD81 CDC25A CDC25B CES2 CNR1 CTNNB1 CTSD CYP2C19 DPP4 EDNRB FAAH FABP1 FABP4 FABP5 FLT1 G6PD GSTP1 HMGCR HSD11B1 HSD11B2 IDO1 IGF1R IGFBP3 ILK JAK3 MAPK1 MAPK10 MAPK8 MDM2 MDM4 NR1H2 NR1H3 NR1I2 NR3C1 NR3C2 P2RX3 PGR POLB PPARA PPARD PPARG PTGER1 PTGER2 PTGES PTGS1 PTPN1 PTPN2 PTPN6 RAF1 RORA RORC SCD SELE SLC6A4 TBXAS1 TEK TKT TRPA1 TRPV1 TYMS VDR WEE1

Column: 10863_2025_Article_10056.nxml-Table_2-LTB4R; 10863_2025_10056_MOESM1_ESM.docx-1-LTB4R
Genes (72): ABL1 ADRA1B AHR AKT1 ALK ATM AURKB AXL BCL2 CDK2 CDK4 CES1 CHEK1 CMA1 CSF1R CTSB CXCR3 CYP11B1 CYP2C9 CYP3A4 DRD2 EDNRA ELANE EPHB4 ERBB2 F2 F2R FAP FASN FGFR1 FLT4 GAPDH GPBAR1 HCK HCRTR1 HDAC2 ICAM1 KAT2B KDR LRRK2 MAP2K1 MAPK3 MGLL MTOR NEK6 NR1H4 P2RX7 PARP1 PDGFRA PIK3CA PIK3CB PIK3CD PLK1 POLA1 PRKDC PTGER4 PTGIR PTK2 PTK2B PTP4A3 PTPN11 RET SHH SIRT1 SOAT1 STAT3 SYK TGFBR1 TLR9 TNFRSF1A TYR VCAM1

Column: 10863_2025_Article_10056.nxml-Table_2-EPHB2; 10863_2025_10056_MOESM1_ESM.docx-1-EPHB2
Genes (72): ADA ADAM17 ADRA2A AOC3 BRD2 BTK CDC25C CDC42 CDK8 CHEK2 CHRNA7 CLK2 CNR2 CRHR1 CSNK2A2 CTRC CTSL CYP2D6 DHFR DYRK1A DYRK2 EIF2AK2 EPHA2 EPHA3 EPHX2 ERN1 EZR F3 FABP2 FUT7 GGH GUSB HDAC1 HIF1A HNF4A HPGD HSPA5 HSPA8 IDH1 IMPDH2 JAK1 JAK2 KCNN1 KCNN3 LNPEP MAPK14 MAPKAPK2 MIF MST1R MTNR1A MTNR1B NTRK1 OGA OXTR PDCD4 PLG PNMT PRF1 PRKCA PRSS1 QPCTL RAC1 RELA RPS6KB1 SERPINE1 SLC9A1 SMARCA4 TGFBR2 TYK2 TYMP XBP1 ZAP70

Column: 10863_2025_Article_10056.nxml-Table_2-LDHA; 10863_2025_10056_MOESM1_ESM.docx-1-LDHA
Genes (72): ADAM10 ADAMTS4 AKT2 ALDH2 BCL2L1 C5AR1 CASP7 CASP8 CCKBR CCR1 CCR4 CCR9 CFTR CYP24A1 CYP27B1 EIF2AK3 EP300 EPHA1 EPHB3 F2RL1 FYN GPR18 GPR55 GSTM1 HDAC11 HDAC3 HDAC4 HDAC7 HDAC9 HPGDS HRH1 IL2 IL6ST ITK KCNA3 LSS MAP3K11 MAP3K14 MMP14 MMP7 MT-ND4 NAMPT NFKBIA NQO1 PCSK7 PDE4A PDGFRB PGK1 PHLPP2 PKM PLA2G4A PLA2G7 PLAA PRKCB PRKCD PRKCQ RASGRP1 RCE1 RHOA RIPK2 RPS6KA2 S1PR1 SLC10A2 SMYD2 SPHK2 ST6GAL1 TACR1 TACR2 TNF TRAP1 VAV1 WNT3A
